Paper: PMC13509132
Gene lists read by software from the paper's tables and supplementary files (Rummagene). Names were converted to human gene symbols, whatever the organism studied; row order is not kept.

Column: Table_2.xlsx-U1-Unnamed_2
Genes (95): HIF1A, EPN3, MSLN, PAK4, TRIM17, IL19, NFKB2, FLCN, MRRF, RGS3, ABHD5, SMTNL2, TEDC2, DMRTC1B, TENT4B, PI3, HSPA4L, CEACAM21, SLPI, CXCL13, SRGAP3, TECTB, ING2, TMPRSS11B, SAT1, DCDC2C, JAKMIP1, RPA4, SCGB3A2, IFI30, GTPBP3, LRRC43, TMEM132A, SOX4, CKAP2L, TUT4, DLX3, KLF15, THAP3, LRIT2, ARHGEF5, SPINT3, DRC3, FTL, GPR15LG, NHP2, ASB11, ZRANB3, CENPS, CCN1, HDX, COL6A6, GH2, DGKH, GUCA1A, TEX101, RBMS3, HRAS, WFDC12, GFOD2, AP1G1, SERPINA12, SPATA7, SULT1C2, NXPE4, DDIT3, UPK3A, MEOX1, RELB, SAMD8, ZNF396, CRIPTO, VWF, IVL, L3MBTL2, CEP78, TSLP, LSG1, ERICH3, MPG, MIB2, CFAP74, CLPX, IFRD2, TFAM, EFCAB13, EDDM3B, FHOD3, ALDH3A1, PIN4, IQCN, CASKIN2, MAGIX, DEFB4A, ZNF346

Column: Table_3.xlsx-U2-Unnamed_2
Genes (128): MAGIX, CCL7, TSLP, DRC3, GFOD2, ASB11, SCGB3A2, MUC1, FTL, RTEL1, EXPH5, PCNA, TFAM, H2AP, CASKIN2, CPAP, DLX3, RELB, NFKB2, CENPS, SPATA7, PIGR, S100P, CFAP46, CEP78, COL6A6, CRIPTO, BPIFB1, MIB2, RBMS3, TUT4, BTBD9, TMPRSS11B, ZNF207, CKAP2L, KLF15, MYBPC2, POTEC, HRAS, AGRP, CSNK1G2, OLFM4, IL19, OLFM2, PRR15L, SPINT3, CEACAM20, ERICH3, CASP2, IQCN, LYPLA2, ZC2HC1A, P3H3, CFAP74, RAP1GDS1, L3MBTL2, TSHZ2, IL36G, WNK4, SMTNL2, HIF1A, ZNF346, SAMD8, ABHD5, RGS3, DEFB4A, PALMD, NHP2, ZNF396, GH2, RPA4, IFRD2, DCDC2C, TGM5, EFCAB13, DOCK9, TEDC2, KLHL40, GSTP1, EPN3, PI3, WDR25, LAMP3, EDDM3B, MRRF, TSPAN1, NXPE4, GTPBP3, ASZ1, PTH, HSPA4L, MYO3B, TEX101, CYP24A1, GLP1R, WFDC12, MUC16, UBE4B, CENPF, NAA11, CXCL13, SIRT5, ING2, MPG, SERPINA12, SULT1C2, LRRC43, CTNNA1, THAP3, PAK4, LOC124907523, SHPK, RAB19, CD300LD, TECTB, DDIT3, PIN4, IVL, NUDT4, LSG1, SLIRP, PARD3B, NEB, ZRANB3, SAT1, FAM170B, MOSPD1, TCHHL1

Column: Table_4.xlsx-U3-Unnamed_2
Genes (177): ANKRD45, PTPRN2, ROBO3, TUT4, ATP1B1, SPRY2, KRT5, CYP3A4, TMOD2, CRIPTO, TPT1, CHI3L1, TSPAN1, CRNN, FDXR, MMP12, C19orf12, ZNF75A, KCTD16, WDR25, IL7, FBXL19, CD302, CWF19L2, CLASP1, TCHHL1, RTEL1, ZRANB3, SUCLA2, H2AP, IFT88, GYPA, CASP2, RGS3, MRRF, RAP1GDS1, NAA11, CXCL17, PCDH10, NRN1, GAS2, LRRC36, IL4R, MYO3B, PPBP, AP1AR, MOSPD1, CXCL13, GTF2IRD2, DHX36, TSHZ2, VWC2, KRT8, DTX2, CCDC73, TEX35, ABCF2, LYPLA2, GPR37, CHCHD2, FUBP3, HOATZ, SERPINB4, ZC2HC1A, NUDT4, AAAS, DKK3, WFDC2, IL10RA, NEB, PNPLA1, DNAJA1, PRIM1, GTPBP3, IGFL4, NT5C3B, RUMY1, CCN3, SIRPG, SOX9, SCGB3A2, CXCL11, MYO5A, PTPN14, TNF, TMPRSS11B, NRAP, DLX3, SFTPA2, UPF3A, AK4, ANKRA2, GCNT4, CERK, RNF25, ODC1, L3MBTL2, NHP2, EDA2R, USP48, TET2, KCTD5, POTEB, AIDA, LAIR2, CEACAM8, MEIS3, GTF2F1, LSG1, HTR1A, HECTD2, AGR3, CXCL10, STPG1, CREG2, COL6A6, KIF3B, IL36G, ARFGEF2, POTEC, ZBTB20, GH2, TEX101, GSTP1, LMOD1, DTL, NECAP2, ABCA2, PRR15L, CABP4, PTPN2, GZMH, TFAP2A, CTLA4, ASB11, IL33, SERPINB1, SOD3, CHGB, EPN3, CES1, ADAMTS4, SPMIP9, NPY, CDY1, MAPKAPK3, PAGR1, TGM5, RNASE10, TMSB10, AKR1A1, ACRV1, L3MBTL4, VPS41, GOLGA8F, CABP7, CETN2, TEDC2, CFAP74, CRYBB2, TMEM106A, CXCL9, SERPINA12, GAREM2, RIN1, IL17C, ATP1B4, S100P, ZNF207, CWC22, NOS3, TARM1, RP2, CPAP, CEACAM20, CEP295NL, CSPG5

Column: Table_5.xlsx-U1_U2_U3-Unnamed_3
Genes (286): CXCL13, CCL7, TEDC2, MOSPD1, ZNF75A, RUMY1, FTL, GTF2F1, CXCL9, CEACAM20, ZRANB3, JAKMIP1, LSG1, SOD3, SULT1C2, DKK3, H2AP, TFAM, ZNF396, GFOD2, VWC2, GSTP1, NAA11, CSNK1G2, SPINT3, LAIR2, SERPINB1, EFCAB13, GAS2, MUC16, SAMD8, LYPLA2, PI3, IVL, TSPAN1, CSPG5, RTEL1, FHOD3, VWF, AGR3, PIGR, COL6A6, CREG2, THAP3, RNASE10, PTH, DNAJA1, ACRV1, GPR15LG, TNF, ABCA2, SCGB3A2, WFDC12, CKAP2L, LOC124907523, CABP4, HRAS, NT5C3B, TET2, ABCF2, IQCN, MEOX1, SERPINB4, IL17C, CLPX, MUC1, CXCL10, SERPINA12, AAAS, CASP2, GLP1R, BPIFB1, UBE4B, DTL, ANKRD45, USP48, GPR37, AP1G1, TCHHL1, ATP1B4, SLIRP, WNK4, NRAP, RPA4, GUCA1A, ZNF346, ERICH3, OLFM4, TEX101, RP2, PARD3B, RGS3, EDA2R, MYO5A, SLPI, LRIT2, SPMIP9, MSLN, TMOD2, STPG1, ROBO3, KLHL40, GYPA, EPN3, FUBP3, CEP78, LMOD1, POTEB, PTPN14, MAPKAPK3, ZC2HC1A, NOS3, PPBP, PCNA, KRT8, ZBTB20, AGRP, CEP295NL, CYP24A1, IL36G, RNF25, EDDM3B, MRRF, SFTPA2, L3MBTL4, CENPS, MPG, ASB11, CCN3, PAK4, CRNN, GTF2IRD2, EXPH5, AIDA, CEACAM8, PNPLA1, PTPN2, SMTNL2, DGKH, AP1AR, DCDC2C, FBXL19, KCTD16, C19orf12, HOATZ, IL7, OLFM2, TGM5, TFAP2A, DMRTC1B, POTEC, MYBPC2, DLX3, CD300LD, S100P, ANKRA2, AK4, SPATA7, HECTD2, ADAMTS4, GCNT4, LRRC43, CERK, HDX, CHGB, TPT1, FLCN, CXCL11, CASKIN2, IFRD2, CABP7, DHX36, TMPRSS11B, GTPBP3, WDR25, IL10RA, KRT5, ODC1, PAGR1, NFKB2, PRR15L, HSPA4L, CTNNA1, HTR1A, LAMP3, CLASP1, MEIS3, TRIM17, ZNF207, UPK3A, SRGAP3, CETN2, GAREM2, RBMS3, DEFB4A, BTBD9, TARM1, NEB, MIB2, SPRY2, PCDH10, CCN1, DTX2, ARHGEF5, RELB, GH2, MMP12, TENT4B, KIF3B, CYP3A4, IGFL4, CFAP74, NHP2, P3H3, CEACAM21, CD302, IL4R, CHCHD2, TMEM132A, DDIT3, KLF15, SUCLA2, CRYBB2, L3MBTL2, SAT1, CDY1, RAB19, TSLP, ALDH3A1, TUT4, IL19, NUDT4, GOLGA8F, CWF19L2, PIN4, ASZ1, TEX35, VPS41, PTPRN2, NXPE4, IFT88, TECTB, TMSB10, CXCL17, CFAP46, WFDC2, RIN1, FDXR, NECAP2, IL33, UPF3A, PALMD, KCTD5, CWC22, NPY, SOX4, SHPK, CRIPTO, PRIM1, SIRPG, IFI30, MYO3B, CHI3L1, NRN1, DRC3, ABHD5, FAM170B, CPAP, TMEM106A, DOCK9, SIRT5, GZMH, TSHZ2, CENPF, CES1, HIF1A, SOX9, ARFGEF2, LRRC36, CCDC73, ING2, ATP1B1, CTLA4, MAGIX, AKR1A1, RAP1GDS1

Column: Table_6.xlsx-N1-Unnamed_2
Genes (112): ARHGAP5, CLTCL1, DTHD1, TSPYL1, PPP2R5A, IL9R, CRYBB2, AHSP, IKZF2, GSAP, STOX2, RTP4, IRGQ, CCDC43, MYO5A, IL17C, DLL4, TNFRSF1B, DROSHA, MOSPD1, CTSE, ZNF346, MAGEC2, CAMK4, BUB1B, SPECC1, CHRM1, RASSF9, BBX, IL11, CRIPTO, L3MBTL4, KIFAP3, INTS13, DOCK9, C22orf31, KRT8, RAB3C, TP53BP2, CBX4, FAM228A, TIMP2, CTDSPL, BOLA1, DAB2, IL5, USP36, ABLIM3, CFAP20, SNX18, MRPL24, FEN1, BACC1, SH3PXD2B, TNF, FOXP4, ARHGEF5, INSYN2B, PPBP, SOWAHA, NUTM2B, RGS8, PNPLA1, CWC22, ARHGEF33, SPRED2, TEX12, CEP295NL, SNCA, AHI1, BMPR1B, MTRES1, AFAP1, LARP1B, AP2B1, GPATCH11, BAIAP2L2, ALDH3A1, HOATZ, KIR3DL2, LOC124908013, TIA1, ZNF831, KAT6A, NOS3, IFNL4, NPTN, PCYT2, PRDM2, SNX19, RAP1GAP, EML1, UGDH, ZRANB1, MYH1, ZFR2, MAP3K19, IL24, NGLY1, BTBD3, POTEB, AGR3, CCL26, TOX3, ECSIT, FLI1, FKBP1B, VIL1, WFDC3, FAM193A, SOD3, STPG1

Column: Table_7.xlsx-N2-Unnamed_2
Genes (104): ADGRD1, GRIK5, ZNF346, IL24, SNRPB2, TIGAR, DAZ1, AKNAD1, IL11, GSAP, MRRF, FOXP4, HYLS1, TRIM17, DNALI1, GPR15LG, CHRM1, BMPR1B, CCL3, SPINT3, INPP1, INSL3, PLCB1, MAD1L1, FEN1, C16orf96, CDH12, TRIP10, FAM120C, TTBK1, PROK1, ATXN1, APOB, CASP8, SCGB3A2, TMPRSS11B, C6orf58, NGLY1, EFNB2, GARRE1, ZCCHC14, APEX1, DGKH, RLN3, UBXN2A, CUX2, PIN4, RBPMS, SULT1C2, BLZF1, GH2, MACROD2, PMCH, SSB, CFHR5, ARHGEF5, SRGAP3, DLX3, TSLP, IL11RA, TEX101, CTNNBL1, RAB3C, ZBTB32, SPZ1, GPATCH8, ZRANB3, ZIC3, FKBP7, SSX5, ZNF175, DBP, SPA17, IL5, DNAAF11, PAK4, RSPH4A, QRICH2, FAM227B, KIAA1549L, ATP5PO, MORC3, CFAP58, SAT1, CXCL13, MTFR1L, ID4, TARS3, FOXN1, UBXN10, CKAP2L, LRIT2, CRIPTO, FUT3, NOP56, GPRASP1, LARP1, USH1C, DNAH11, PRAM1, ALPP, ALDH3A1, MYL6B, SMS

Column: Table_8.xlsx-N3-Unnamed_2
Genes (34): DDX60, SNCA, SPRED2, VIL1, NUTM2B, SOWAHA, KIAA0513, SNX19, ZNF831, ACOT13, CRYBB2, STAT5B, GRAP2, BTBD3, DDI2, BUB1B, HBS1L, DAP, CTIF, UFD1, USP36, KIR3DL2, MANF, L3MBTL4, TNFRSF1B, ITGB1BP2, INTS13, NPTN, C9orf40, PRTFDC1, ZRANB1, CAMK4, BBX, RASSF9

Column: Table_9.xlsx-N1_N2_N3-Unnamed_3
Genes (216): IKZF2, MOSPD1, CDH12, CFAP20, AKNAD1, ZNF346, IL5, ARHGAP5, ARHGEF5, FAM120C, KAT6A, HBS1L, TP53BP2, FKBP7, DDX60, WFDC3, PPBP, SNX18, STPG1, MACROD2, PLCB1, GRAP2, DGKH, MRPL24, NPTN, C16orf96, TMPRSS11B, CASP8, ALPP, TIA1, IL11RA, RLN3, RBPMS, GPRASP1, SAT1, INTS13, ZRANB1, GSAP, CEP295NL, CTIF, ATXN1, INSYN2B, TEX12, BUB1B, CAMK4, ZFR2, CTSE, AP2B1, CCDC43, MYO5A, ZRANB3, SPINT3, SNX19, DAB2, MYL6B, IL9R, ZNF831, PRAM1, LARP1B, PAK4, PRTFDC1, DOCK9, ZCCHC14, LARP1, ZNF175, BLZF1, SNCA, BMPR1B, EFNB2, DNAAF11, ID4, BTBD3, MTRES1, DNALI1, GRIK5, CBX4, KRT8, CTDSPL, TIGAR, TOX3, DDI2, IL11, SRGAP3, BAIAP2L2, AGR3, ALDH3A1, POTEB, IRGQ, KIFAP3, UFD1, CFHR5, APOB, SOD3, PIN4, MAP3K19, SH3PXD2B, NOS3, AHSP, LOC124908013, GPR15LG, LRIT2, INSL3, BOLA1, SPRED2, RAB3C, GH2, TSPYL1, EML1, CXCL13, SULT1C2, CHRM1, ZBTB32, MTFR1L, DLL4, SPZ1, CFAP58, SMS, USH1C, DLX3, NUTM2B, SSB, IL24, FAM227B, RAP1GAP, STOX2, VIL1, INPP1, USP36, IFNL4, FKBP1B, FLI1, NOP56, APEX1, CUX2, UBXN10, CRIPTO, MAD1L1, BBX, ITGB1BP2, PROK1, ADGRD1, KIAA1549L, PPP2R5A, FAM193A, MANF, FOXP4, CCL3, TNFRSF1B, MORC3, DROSHA, TNF, RASSF9, SOWAHA, C22orf31, L3MBTL4, MAGEC2, SPECC1, RSPH4A, TIMP2, ZIC3, UBXN2A, SPA17, ATP5PO, FOXN1, GPATCH11, QRICH2, C6orf58, GARRE1, TSLP, NGLY1, TARS3, SNRPB2, TRIM17, HOATZ, BACC1, MRRF, DTHD1, TTBK1, STAT5B, SSX5, AHI1, TEX101, DAP, CWC22, CLTCL1, PNPLA1, ARHGEF33, PCYT2, KIAA0513, GPATCH8, CCL26, ACOT13, CTNNBL1, UGDH, FAM228A, MYH1, FEN1, RGS8, CRYBB2, DAZ1, ECSIT, C9orf40, KIR3DL2, DNAH11, PRDM2, AFAP1, TRIP10, ABLIM3, RTP4, PMCH, SCGB3A2, DBP, IL17C, CKAP2L, FUT3, HYLS1
